Source: Rummagene, which extracts columns of genes from supplementary tables. Genes are given as human symbols even where the study used another organism, and not in the table's order.

Genes (18): SFRP1, SOX10, DLK1, SOX1, SOX2, WNT3, WNT5A, HMBS, B3GAT1, POU5F1, WNT8A, SOX17, FRAT2, WNT4, HES5, PAX6, SOX9, FOXD3
Column: mmc1.pdf-1-Primer_name; mmc4.pdf-149-Primer_name

Genes (25): ZIC3, TFAP2C, RORB, FGF8, SOX1, DLL1, NEUROD1, FOXD1, CXCL12, WNT8A, ASCL1, SOX3, DLL3, TFAP2A, SFRP1, PAX6, SOX10, ROR1, WNT3, NEUROG1, OLIG3, ID1, HES5, SOX9, WNT4
Column: mmc1.pdf-2-KAL1; mmc4.pdf-150-KAL1

Genes (92): ZSCAN10, CDH1, ANKRD35, FRAT2, RARRES2, DCLK1, DIAPH2, WNT4, HTR3A, CYP26A1, SP5, ASNS, CXCL12, SLC7A8, TFAP2C, SEZ6, MBNL3, TMEM51, PAMR1, CAMKV, PKDCC, ADAMTS19, CYP2S1, FJX1, TNFRSF12A, WNT8A, PAPLN, SFRP1, TMEM64, SCNN1A, VWF, PPP1R1B, NMRK2, SOX15, CUZD1, POU5F1, PLCL2, TMEM88, CABP7, PODXL, BCL11A, ROR1, CLDN6, TCL1B, VGLL3, CAVIN1, PDYN, TENT5B, CKLF, LCP1, OLIG3, ACTN3, PRDM14, ANOS1, PKIB, SPINK1, OTX2, PRODH, EPCAM, GRB14, CDH23, JADE2, GDPD2, BCOR, CNMD, F2RL1, ITGA6, TCEAL2, HAS3, CHST15, FST, STOM, AMHR2, BTBD17, VAT1L, GAD1, SLC29A3, KRT19, ASS1, LYN, TFAP2A, EGR1, SCGB3A2, SHISA3, PLA2G2A, CD9, GLIPR1L1, POU5F1B, BMPER, ZIC3, EPHA1, L1TD1
Column: mmc2.xlsx-S1A-up_genes_Rbl2_KD_neuro-Unnamed_0

Genes (169): NELL2, SCD5, HOXC8, MEST, WNT5A, ZNF680, HOXA9, NR2F2, PCDH17, HOXA3, RGS20, MAMDC2, ZNF503, ATP9A, PLIN2, APLNR, SLITRK4, HNMT, ZNF415, MXRA7, PROS1, SEMA3A, LYPD6B, NR2F1, LFNG, SYBU, HOXA5, HTRA1, CA10, PRICKLE1, PRPH, GREM1, REEP1, PDE1A, EPHA4, TSHZ2, SPARC, DOCK10, CD200R1, SNAP25, LPL, IRX3, COL3A1, BAALC, HOXD1, DUSP6, BMP4, ELAVL1, RUFY3, SPON1, STARD13, RTN1, ARHGAP15, HOXB7, TGFBI, ARID5B, HMGN2, APPBP2, ANKRD1, CXCR4, FAM107A, FGF8, CCN2, H3-3B, CAMK2N1, ANTXR1, FBN2, ASGR1, SKAP2, PPM1E, TENT5A, MAP6, TNMD, PTPRD, SKAP1, SCAF11, NTM, FOXC1, TANC1, HOXB9, ANKS1B, HOXC6, CGNL1, ZBTB16, FOXD1, LRRC45, MTSS1, HSD17B11, TSC22D3, HOXB2, GDI1, GRM3, SMOC1, LY6G6D, HOXB3, CNRIP1, FAT3, DACH1, SPIRE1, AP1S2, PARM1, MPG, PCDH19, ASCL1, DLL3, HOXB8, FGFBP1, AKR1C2, RND3, SCGN, PROM1, HS3ST3A1, PABPC4L, TSPAN7, CADM1, SPRY2, EFHD1, MEGF10, EGR2, RPL39L, HOXC4, BCL2, KCNK12, LUM, RPL37, CDX2, ABHD12, HS6ST2, PCDHB5, FREM1, NCKAP5, NEFM, PDE4B, PPP1R14C, SULT1C4, STMN4, SCG2, HOXC9, RNFT2, CYP26B1, TM4SF1, ST8SIA1, ID1, SAT1, SH3GL2, HOXB5, HES4, DAZAP2, ALDH5A1, SPRY1, H2BC12, COL5A2, NCALD, DHX40, DLL1, HES5, VAMP7, CRABP1, LIPG, RPS23, SKA2, MYOF, HOXA2, POU3F2, ATL1, CDK6, SOX3, HOXB4, ITGB5
Column: mmc2.xlsx-S1B-down_genes_Rbl2_KD_neuro-Unnamed_0

Paper: PMC12823551
